Paper: PMC12110626
Source: Rummagene, which extracts columns of genes from supplementary tables. Genes are given as human symbols even where the study used another organism, and not in the table's order.

Column: cancers-17-01703.nxml-Table_1-ADAM; cancers-17-01703.nxml-Table_2-Target
Genes (5): ADAM10, ADAM12, ADAM17, ADAM8, ADAM9
